Paper: PMC11833405
Gene lists read by software from the paper's tables and supplementary files (Rummagene). Names were converted to human gene symbols, whatever the organism studied; row order is not kept.

Column: tcr-14-01-486-supplementary.pdf-1-Protein
Genes (29): SERPINA4, CCDC80, PITPNA, KNG1, LCP1, ERAP1, GPNMB, TMEM52B, CTSF, COL11A2, SVEP1, TBCA, ICAM5, NEFL, SNX4, WFDC8, LEPR, ARL2, AGRN, NEU1, STATH, STXBP6, ROBO2, LACRT, LTF, PHGDH, NLGN2, DCUN1D1, TGM1

Column: tcr-14-01-486-supplementary.pdf-3-Protein
Genes (23): CCL15, SWAP70, IFNAR1, DECR2, SCARF2, FKBP1B, SERPINF2, C5, GSTM4, TXNDC5, ASRGL1, CHRDL2, F10, CPZ, CCL18, FAS, SPINK2, C1QTNF9, CPB2, SRA1, PLEKHA1, CPM, CNTN2

Column: tcr-14-01-486-supplementary.pdf-4-Protein
Genes (19): NT5E, DLX4, PLXND1, MAPK8, STOML1, DIABLO, AKR1C3, ICAM5, C1R, ISG15, CTSZ, RACGAP1, CCL25, GPNMB, MRC1, SEMA7A, LEPR, PCDH10, MINPP1
